Paper: PMC5773392
Gene lists read by software from the paper's tables and supplementary files (Rummagene). Names were converted to human gene symbols, whatever the organism studied; row order is not kept.

Column: v1.xml-Table_3-Local_Feature_1
Genes (5): F10, F7, F9, F8, F11
